Paper: PMC3470785 (part 13 of 18)
Gene lists read by software from the paper's tables and supplementary files (Rummagene). Names were converted to human gene symbols, whatever the organism studied; row order is not kept.

Column: NIHMS377161-supplement-3.pdf-230-CREG2
Genes (39): ACVR1, ALDH8A1, ANXA2, ARHGEF6, ATG12, CCR10, CDK4, CDK5, CENPC, CGAS, CUL3, ETFA, GORASP2, GRB2, IK, IL2, KRT7, LRP12, MCMBP, NDST4, NEDD4, PGM2L1, PIK3R5, PSORS1C2, PTGDR, RARRES1, RGS4, RNF26, SF1, SPATA6L, SSBP4, SUGP1, TADA1, TAS2R1, TMC5, TOB1, UPF1, WNT8A, ZNF398

Column: NIHMS377161-supplement-3.pdf-231-EFHD1
Genes (39): AMDHD2, BBS9, CARD19, CASQ1, CCNB3, CD247, CDON, CEND1, CFHR2, CIART, CLEC4D, CORO1B, CTNNA3, DDI2, DHRS1, ESPN, FERMT1, FKRP, GRIK1, GRIK5, KRT35, MYO1A, NCOA3, NR0B1, NTRK2, NUP214, OVGP1, PARP4, RCOR1, SAP30L, SFRP5, SH2D4A, SLC16A13, SLC35B3, SLC5A1, SMCP, SORCS3, STRN3, TFPI2

Column: NIHMS377161-supplement-3.pdf-232-MXD3
Genes (37): ADRA1D, ANKS3, ARL11, ATP1A1, CDYL, CLEC12B, CSH2, DCBLD2, EXOSC6, FAM120AOS, GNAS, GPR180, HPR, LIG1, LNPEP, LRRC37A, MAGEA9, MFAP4, MKS1, MSX1, MYBL2, NDUFAF4, NISCH, P2RY14, PBRM1, PDLIM7, PRPH, PYCARD, REL, RTN2, SEMA6A, SIRPB1, SKIC2, SLC15A4, SLC6A7, SQOR, TENT4A

Column: NIHMS377161-supplement-3.pdf-233-E4F1
Genes (39): ADAMTSL4, ALKBH4, AMN, ANO10, C1orf174, CBS, CCND1, COX11, CPXM2, GATA4, GNG4, GPR183, GPX2, HNRNPC, IMP4, IMPG1, KCNS1, LMOD1, MARCHF10, ME3, NCF4, NNMT, NOB1, NPAS1, PPP1R9A, RAB29, RAET1L, RGN, RPP25, SEC22A, SERPIND1, SLC39A3, STAR, THRA, TNFSF13B, TSKS, TSNARE1, UBA3, ZNF177

Column: NIHMS377161-supplement-3.pdf-234-COPB2
Genes (37): ADARB1, ADGRG5, C11orf16, CDKL3, CIB3, CS, DHRS7, DPM2, ERICH1, GLRB, GTF2IRD2, HIRA, IPO7, KLF5, LMX1B, MIMS1, MRGPRX4, MYO1B, PIGY, PNPT1, R3HDM4, RNF128, RPLP1, SHKBP1, SHROOM2, SMPDL3A, TDRD5, TERF2, TIA1, TM2D2, TMEM117, TPD52L2, TWIST1, UBE2Q2, UNC93A, UTP25, ZDHHC6

Column: NIHMS377161-supplement-3.pdf-235-KIF27
Genes (37): A4GALT, ADGRB3, ADIRF, AGXT2, ARHGAP25, BTNL2, CCL27, CELSR3, EFCAB11, ETAA1, GRIN2C, GTF3C1, GUCY1A1, HHEX, HMBS, IRF3, IZUMO2, KBTBD7, KISS1R, KLK11, LRRC41, MCL1, MLLT3, MRPS9, MSX1, NAPEPLD, NDUFV1, PGA5, POLD4, PRDM11, RGL1, SLAMF9, SLC22A11, SLC25A25, SPATA6, THPO, TSHR

Column: NIHMS377161-supplement-3.pdf-236-BCL2
Genes (37): AIMP2, BEST4, CDC42EP4, DNAL4, EPS8, ERCC3, FA2H, FGFR2, GPR63, HYDIN, ITGA2, LIPT1, LRRC7, MED15, MMS19, MSN, MXI1, MYL9, NDUFA7, NHERF4, NUFIP1, OTUD4, PCSK1, PDCL, PPP1R3C, PRCP, RNF182, ROPN1, SELE, SLC9D1, STAR, TOP2B, WFS1, YARS1, ZNF222, ZNF668, ZSWIM1

Column: NIHMS377161-supplement-3.pdf-237-RXRA
Genes (39): ACP4, ANTKMT, CPT1A, CREBL2, DGCR6L, DIRAS2, DNAJB9, EDARADD, EMC8, EME1, FAT2, GC, GCM2, GMEB1, IL16, KCNE4, KRTAP19-2, LAMA5, LRP11, LRRN3, MARCKS, MRPL39, NAXE, NIFK, PLXNB1, PPARA, SELPLG, SEMA3B, SFXN1, SHOC2, SNN, SNRPE, TCOF1, TEK, THRB, TIAM2, WDR53, WIPF2, ZIM2

Column: NIHMS377161-supplement-3.pdf-238-HBII-438B
Genes (38): ABCD3, ABHD16B, ABI2, ACTRT1, ALOX15, BAG6, C1orf87, CENPM, DLK1, DPH3, EEA1, ERBB2, GATA5, GLG1, GLP1R, GRM8, GYPA, H4C14, HOXA2, IL22RA2, ISOC2, LPIN1, MEST, NCK1, NLN, PDE1A, PKHD1, PVALB, RHBDL1, RIMBP2, SFRP5, SGK1, TBC1D17, TRIP4, UBA7, WDR24, WFDC13, YTHDC2

Column: NIHMS377161-supplement-3.pdf-239-GMFB
Genes (39): ACTR1A, ANKRD60, AP5M1, ARHGAP21, ARL14EP, ASZ1, CACNG4, CAMK1D, CCDC17, CD6, CENPF, CYP3A4, DBNDD2, DMBX1, EAPP, F5, FCSK, GCNT1, GPAT4, GPC5, HAPLN1, IFNAR1, NIPA1, ONECUT2, OSBPL7, PRF1, PRKRA, PRND, PROZ, QPCTL, RNF122, RNF213, RPA1, SNAI2, SPESP1, ST3GAL3, TP53INP2, WSB2, ZBTB9

Column: NIHMS377161-supplement-3.pdf-240-ZP3
Genes (38): ATAD3A, ATP5MF, BATF, C19orf53, CAD, COL27A1, COMP, CSAG1, CST8, CWF19L2, DNAH3, DRD5, EPHB3, EXOC6, GALE, GATA5, GFRA2, GIT2, HTATSF1, ILF2, OR2K2, OTUD5, PHF8, RASGRF2, RBM39, RHOG, RNF34, RTKN2, SIRT6, TIPE1, TMF1, TSPAN33, UBC, VPS33A, WRN, XIAP, ZMIZ1, ZNF688

Column: NIHMS377161-supplement-3.pdf-241-ARHGAP8
Genes (38): AMPH, ATG101, BOLA1, CCNA2, CST7, DLK1, FOXM1, GIPR, GNB4, GRIA4, GTF3C4, GTPBP1, HMG20B, HNRNPU, IL36B, JOSD1, KCNE1, KLF3, KLHL22, LAPTM5, MRPS22, MT1G, NDEL1, NFIB, OPRD1, PCDH1, PDLIM3, RESF1, RRN3, RSPO3, SLC38A2, SYT12, TACC1, TBXA2R, TMED5, TRIM21, WIPI2, ZNF567

Column: NIHMS377161-supplement-3.pdf-242-SOD2
Genes (39): ATP1B2, BBS10, BBS5, CD37, CHI3L2, COMMD3, FARP2, FKBP8, FOXA2, GAS2L2, GNAS, H2AC13, HNRNPAB, LMO4, LRRC2, MANF, MATN2, MGMT, MT1H, OSCP1, PAQR6, RASGRP3, RELN, RRP12, SERPINA6, SLC7A6, SSTR4, ST13, ST6GAL1, SYK, TECR, TLL2, TRPC4AP, TSPAN31, UBQLN2, VNN2, VTA1, WIPF1, ZNF691

Column: NIHMS377161-supplement-3.pdf-243-C9orf25
Genes (36): ACSM3, BMPER, CCDC27, CDH11, COG5, DCTN2, DHCR24, FABP4, GEMIN7, GNMT, GSDMB, HDAC11, IRF6, KLK4, LAMB1, MAPK6, MOSMO, MPP3, MTNR1A, MYT1, MZF1, NECAB3, NFIA, NINJ1, NIT1, NR0B2, PAX5, PPP1R13B, SEMA6B, SMARCA1, SORL1, SPEG, STAB1, STK24, TMEM115, TPRG1L

Column: NIHMS377161-supplement-3.pdf-244-SYT5
Genes (37): ARC, BOLL, CD244, COCH, CRY1, CSDE1, CXCL5, CYRIA, DNAJB7, ENOX2, EPS15, GARRE1, GPATCH1, IRS1, KERA, LACRT, LAX1, LNX2, LY75, MAGEB6, NDUFB8, NHERF2, NKG7, NRP1, OPA3, PDIA5, PFDN5, PIP5KL1, PPM1F, PPP1R12B, PSMF1, QRFPR, RNF44, SORT1, ST14, TSLIG3A, UGDH

Column: NIHMS377161-supplement-3.pdf-245-PDIA4
Genes (36): ADAMTS17, APRT, BRAF, CCDC78, CD33, COL11A2, DAD1, DMKN, DVL1, FASLG, GALNT1, GARIN1B, GRK4, H1-1, HAP1, HPDL, HPS3, IL5RA, IRAG2, KBTBD8, PATJ, PCCB, PDGFRL, PDIA4, PNPO, PTPRN, RAB11FIP4, ROBO4, SERPINB6, SLC25A13, SLC5A8, SOX5, SYNE3, TRPV3, UCN2, ZNF282

Column: NIHMS377161-supplement-3.pdf-246-RASSF5
Genes (35): ASB8, ATG9A, CADM1, CALCOCO1, CCL16, CD38, CD8B, CXCL14, DRAP1, FANCL, FGF17, GH1, GPR78, KRT27, MRFAP1L1, MSH3, MUC7, NMNAT2, NSMAF, PARP11, PLA2G6, PPP2R2A, PTP4A2, RAB17, RLBP1, RPL12, SCARA5, SPDYE1, STARD7, STK32B, TCERG1L, TRAF5, TSLIG3B, TTYH1, UBTF

Column: NIHMS377161-supplement-3.pdf-247-CDKN2B
Genes (36): ADRA2C, ANKRA2, ATXN10, BDKRB1, BRD2, CEACAM4, CFAP68, CKAP2, CMTM1, CNOT8, CYYR1, DNASE1L3, FOXN1, FUT8, GNPDA2, HMGCS2, IZUMO1, KCNJ14, KIF13B, KRT18, MOSPD3, MPV17, NFATC2, NRBF2, OLIG2, PDRG1, PTGES2, RAB11FIP2, SULT1C2, TAC3, TICAM1, TTL, ZBTB11, ZNF16, ZNF354A, ZNF488

Column: NIHMS377161-supplement-3.pdf-248-UBL4B
Genes (37): ACOT11, ADGRB3, C11orf24, CALR3, CLCN4, CNIH1, CPSF4, CRIPTO, CYP20A1, DXO, DYNC1I1, FAXDC2, GABRE, GALR2, ICAM2, IL37, LCN1, MDC1, NPHP1, OLFM4, PFKP, PGLS, PGPEP1, PRPF6, PSPN, RASA4, RMND1, SCAMP2, SECTM1, SLC39A13, SNAPIN, SPAST, SPEN, TBX5, TNFRSF10A, TRIM59, TXLNA

Column: NIHMS377161-supplement-3.pdf-249-WDR45L
Genes (39): AMPH, ATP2B3, C1orf74, CCL5, CDH12, CILP2, CLDN9, CPT2, DPYS, DYRK1B, FOXG1, GNL3L, GPR88, GRHPR, KDELR1, KRTDAP, MAP3K9, MRM3, NAA25, NAPRT, P2RY2, PATJ, PPP4R4, RASEF, RIPK3, RPS18, SIK2, SLC25A10, SLC25A5, SMAD4, SNX10, SOD3, SPATC1L, STRN4, TAOK2, TMEM165, TP53I11, UBXN8, ZNRF2

Column: NIHMS377161-supplement-3.pdf-250-PDZK1
Genes (38): ARF3, ATMIN, BIN1, C1orf198, CIMAP1A, CTNND2, CYP2B6, DNAJC18, EIF4A1, F9, GRPEL2, GSK3B, ING2, ITIH1, KIAA1143, KRT9, LTB4R2, MGMT, MRPL11, MRPL49, MYBPC3, NRGN, NSDHL, PARS2, PHETA1, PON3, RAB6A, RXRG, SHANK2, SLC2A3, SLC36A2, SLC6A2, STON2, TCEANC2, TNR, TTC13, ZNF415, ZNF436

Column: NIHMS377161-supplement-3.pdf-251-PKD2L1
Genes (37): ADAR, AKAP11, ALKBH8, ALOXE3, BCAS3, BNC1, C8orf34, CDK12, CHRNA9, COQ8A, CRLF3, DPYSL2, DUSP11, EPPIN, ERBB2, HLA-C, LAPTM4A, LUM, MRPS25, NTPCR, NUP107, PATE1, PHF21A, PLEKHS1, PRDX3, RAB33B, RAD52, RAG1, RLBP1, RPS5, RPS9, TAF1, TATDN2, TFAP4, TM9SF3, TNP1, TPO

Column: NIHMS377161-supplement-3.pdf-252-FLJ36004
Genes (38): ACAD11, AGFG2, ALDH2, ANP32B, ARAF, BCLAF1, BIK, C5AR2, CBY1, CDKN2C, COX8A, CST5, CTAGE1, FA2H, FILIP1, GPR157, HDAC3, KALRN, LSM14A, MPZ, MRPL21, MS4A2, MSH5, MTIF2, PRDM14, PRICKLE3, PSKH1, RAC1, RHCG, RSRC1, SAR1B, SLC25A12, SRSF1, STX3, TMEM68, UGT1A7, WDR75, ZNF202

Column: NIHMS377161-supplement-3.pdf-253-CNOT2
Genes (33): ANAPC2, ATXN1, CALCA, CPNE3, CRYBB2, CYP1A1, DDX19B, GALR1, IGLL1, IL36B, ITGA3, KMT2E, LAMP1, LETM1, NRDC, PCDH8, PMS2, PPP5C, PPRC1, PTGER1, PTGS1, RAB23, ROBO4, SPCS2, SRP54, SUFU, TMEM131L, TMEM38B, TMEM68, TPCN2, WDR54, WFIKKN1, ZNF180

Column: NIHMS377161-supplement-3.pdf-254-GALK1
Genes (35): ATP2B1, ATP2B2, BDKRB1, CCN6, CD300LB, CD53, CNTN4, CYP11B2, ECT2, FLT1, FSTL3, GAGE4, GARIN4, GGCX, GPR173, GYG1, LPAR2, MCOLN3, NDUFAF2, NT5C, PIK3C2B, RHBDD1, SERPINB3, SIGMAR1, SLC15A2, SLC29A1, SLC35C1, TBX3, TRIM69, UNC5C, UTS2, WDR77, ZDHHC24, ZNF684, ZNF688

Column: NIHMS377161-supplement-3.pdf-255-RAP2B
Genes (39): ANP32E, AXL, C1QTNF2, CACFD1, CADM3, CCND1, CDC50A, CMTM5, CMTM8, COPE, EIF5A2, FAM3C, GLMN, H4C13, IFT140, KCTD1, LYN, MAP2, MCTS1, MED8, MMUT, NKX6-1, NRN1L, OTC, PAK6, PGK1, PI4KA, PLOD2, POT1, RALGPS2, RB1, RSPH14, SEMA3B, SMPD3, TBATA, TIMM9, TOMM20L, TUFT1, ZBTB7A

Column: NIHMS377161-supplement-3.pdf-256-SSX4
Genes (38): ARL5B, BIN2, C8B, CNGB1, CNKSR3, FAM13C, FDCSP, GREB1, H4C12, HESX1, HOXC6, HPRT1, HRH3, HTRA1, IMMP1L, LRRC25, LRRC7, MMP14, MOGAT2, MYL2, NOC4L, NUP93, NYX, ORC1, RASL12, RBM15B, RGS5, SCN1B, SUCLA2, TMED7, TRAP1, UPB1, WDR5, ZBTB37, ZNF222, ZNF33B, ZNF428, ZNF624

Column: NIHMS377161-supplement-3.pdf-257-TENC1
Genes (36): ABCC11, AIM2, ARFGAP3, BHMT, BZW1, CAPG, CILP2, CNOT9, DNAJA1, DUSP23, FBXO6, FHL2, HBA1, HINT1, INSR, KCNMB2, LARP1B, LGTN, LLPH, LUM, LYPLA1, MIPOL1, MRFAP1, MRPL18, NNAT, NSDHL, PTPRO, SCRN1, SCYL1, SLAMF6, SLC30A9, SULT1B1, TFG, UTS2R, ZBTB7A, ZNF688

Column: NIHMS377161-supplement-3.pdf-258-S100A11
Genes (38): CITED4, CTU1, CUBN, DDX31, DHRS4L2, DHX58, DLX3, DVL3, FN1, GLRX2, GPAT3, H1-6, IQCF2, KPNA6, LRIG3, MAF, MCM2, MYOM1, NAAA, NFIL3, NQO1, POU2AF1, PPM1D, RARB, RPS23, SEL1L, SLC15A1, SNRNP200, SRRM1, TAOK2, TFR2, TRIM24, TRIM36, TRNAU1AP, WRN, ZFHX3, ZNF653, ZNF683

Column: NIHMS377161-supplement-3.pdf-259-CLDND1
Genes (36): ABCA7, ATP10A, C22orf15, CLIC6, COL23A1, CREB1, CTNNBIP1, CYBRD1, CYP4Z1, DEFA1, EIF4EBP3, EPG5, FAM180A, FNTB, GPHRA, HLA-DMB, HLA-DRB5, HTR6, ITGA6, KIFAP3, KRT13, MKS1, MRTO4, PCDHB15, PDPN, PRAP1, PRRX1, SLC45A2, SLC46A2, SOX30, TCFL5, THAP6, TMEM109, TOPORS, TRIM7, UBE2U

Column: NIHMS377161-supplement-3.pdf-260-SLC20A1
Genes (40): ADGRB2, ADTRP, BCAT1, CD200, CELA3A, CLDN18, COQ6, CRYBA2, DHCR7, DYNLL1, ERCC4, FBXW10, FOXN1, GMCL1, HDAC6, HEBP2, ICA1, INPP5B, KCNMB4, KRT1, LARP4B, LEFTY1, LMBRD1, NUP153, PHACTR2, PRKAA1, PTPN12, S100A10, SIAH1, SIK2, SLC7A3, SMN1, SOCS1, TCF21, TNFSF15, TOE1, TRMT11, TYW1, VKORC1L1, ZNF274

Column: NIHMS377161-supplement-3.pdf-261-RFFL
Genes (35): ANKRA2, ANKRD35, ASPSCR1, ATP9B, B3GNT6, CALY, CREB5, CRLF1, CTTNBP2NL, CYP2D6, DHX8, DPT, DUSP1, FRA10AC1, HSP90AA1, HSPA2, INO80B, KCNK5, MAP4K2, MRPL28, NAA35, NOL4L, PARD6A, PHB2, PSMC5, RPUSD3, SFRP4, SLC8A1, SYP, TAFA3, TBL1X, TLN1, TMEM243, ZBTB43, ZFAND6

Column: NIHMS377161-supplement-3.pdf-262-LAMC1
Genes (36): APLP2, ARL3, ASCC3, CFAP47, CLSTN3, CRIM1, CS, CYB5A, DMPK, ECRG4, EXOC4, FBXO4, GATA4, GLB1L, GNMT, GREB1, GTF2F2, HOXA13, KLHDC8B, LYZL4, MAD1L1, MRPS31, MS4A7, NABP1, PGLYRP1, POLDIP3, POU1F1, PRR15L, RGS1, SCGB1D2, SDC4, SLC26A7, TEX13B, TNFSF4, UBR4, ZNF420

Column: NIHMS377161-supplement-3.pdf-263-PCDHB2
Genes (38): ACTA2, ACTR3B, BAALC, BICRA, BNIPL, CASZ1, CDC27, CDH6, CDKN2A, CHAMP1, CLIC4, CNRIP1, CRTAP, CTDSP1, EHMT2, EIF3J, FCGR1A, GPS2, HOXC4, HRC, HSD3B7, IL1RAP, ITM2A, KRTAP5-9, LMO4, MALT1, NRXN1, PAFAH1B1, PHEX, POF1B, PYGO2, RNPS1, RPS24, SOFU1, SPTLC1, TDRD7, THEM6, ZNF585A

Column: NIHMS377161-supplement-3.pdf-264-SLC35A1
Genes (37): ARHGDIB, BRINP3, BTG2, CD164, CDKN1A, CST2, CUL2, DDX41, DISP1, DNM2, DPEP2, EEF2KMT, EFNB1, FSD1L, HBG2, HOXD9, HSPA14, IFI6, IL1RN, ITIH4, JPH3, KCNK10, KCNN3, L1CAM, LARS2, NFYB, PSMC3IP, RAB27A, RNASE6, RNF7, RPF2, RPP25L, SLC39A7, SYCP3, TMEM52, XKR6, ZNG1A

Column: NIHMS377161-supplement-3.pdf-265-C15orf39
Genes (38): AKAP1, AKTIP, BPIFB2, CAPSL, CCER1, CDIPT, CKMT2, CRTAM, ECHS1, EVI5, ICA1L, INPP4B, IQGAP1, JRKL, KDM4A, LRIG2, MAK, MCMDC2, MLH1, NOCT, PAPPA2, PDCD6, PIGV, PLEKHA8, RNF24, SCD5, SERGEF, SLC25A22, SMOC1, SPOCK2, TCAP, TCHP, TLCD3A, TMEM106B, TNFRSF10D, UBE2I, VIPR1, VRK1

Column: NIHMS377161-supplement-3.pdf-266-PALM2-AKAP2
Genes (36): ACVRL1, AIM2, ATP10A, AURKB, CASR, DHX40, DNAJB14, ECRG4, FBXL8, FKBP1A, FXYD2, GPR101, H4C11, HNRNPA1, LCLAT1, LTA, MARCO, METRN, MINPP1, MTERF4, N4BP2L1, RASSF1, RBP1, RHOBTB3, RPL7A, SEMA5A, SLC4A11, SLC6A1, SPEF1, SPPL2A, SPTAN1, STX10, TARBP1, TAS2R50, TGFB1I1, TRPC6

Column: NIHMS377161-supplement-3.pdf-267-C20orf14
Genes (37): ABCB9, ATP6V1H, B3GAT1, C5orf15, CATSPERT, CDC40, CPA5, CPVL, ESR2, GCFC2, GJB2, GNL3, HMGB1, HMGCS1, HNRNPA0, MCPH1, MYL1, NT5C3B, PCM1, PDGFRB, PKN3, PLA2G2A, POLR3C, PPWD1, RAB2B, RBM28, RPS10, SEMA3C, SIRPB2, SIX5, SNRPB2, TMEM65, TRAPPC4, TSGA13, TUBB4B, ZC4H2, ZNF235

Column: NIHMS377161-supplement-3.pdf-268-ZNF295
Genes (38): ACTR3B, ACY3, ANKRD7, ANTXR1, AQP9, ATP2A1, B4GALNT3, C4BPA, CLDN14, CLDN19, DDX19A, DENND4C, DUSP23, GALNTL5, GANAB, HIGD1A, INHBA, IRF9, ISYNA1, KRT14, LGALS2, LGALS3BP, LMO1, MDH1B, MEMO1, NFATC2, PABPN1, PINX1, RCL1, RELL2, RRP7A, SINHCAF, SIPA1L1, STX11, TAX1BP1, TRIM52, VWCE, WDR53

Column: NIHMS377161-supplement-3.pdf-269-VAMP5
Genes (34): ACSL5, ARAP3, BPIFA2, CACNG6, CAMLG, CCR3, CCT5, CD33, CD5L, CD96, CFAP46, CHD1L, CMTM4, CRBN, CTSL, DARS1, HFM1, HPCAL1, KYNU, MAGEC1, NFAT5, PHYH, PRKAG1, PSG6, RAB10, RAI14, SLC16A6, SPIN1, TCFL5, TFAM, URM1, ZNF264, ZNF688, ZWILCH

Column: NIHMS377161-supplement-3.pdf-270-C20orf151
Genes (37): ADGRG6, AGPAT3, AHR, ASAP3, ATG13, BROX, C8orf76, CD58, CGB2, CLDN19, CNNM4, CTDSPL, DOLPP1, ERH, FHIT, GLUD2, GPS2, GZMM, KLK10, LRP6, MTERF1, PPP1R9A, RAD9B, RANGRF, RSU1, SAXO6, SENP5, SPACA3, STX10, TCF3, TFF2, TMEM65, TRAPPC3, TSPAN4, UBR7, UTS2B, ZNF513

Column: NIHMS377161-supplement-3.pdf-271-CHN2
Genes (40): ADAMTS1, ANGPTL2, ATP13A2, BCAR3, CBX1, CCL3L3, CCT6B, CLUL1, CRABP1, CTDNEP1, CWF19L1, CYP2D7, ESYT1, FBXO36, GINS4, GSTZ1, ICAM5, IL3, KIAA0930, KLF1, LRRC8D, LTBP1, MFNG, MGST1, OSBPL5, PGAP1, PIK3C2A, PLEKHS1, PLTP, PRUNE2, RAB35, RDH11, RPL5, SDHC, SFT2D3, SOX21, SRSF11, TDG, TOR1A, VGLL2

Column: NIHMS377161-supplement-3.pdf-272-RNF103
Genes (36): ADAMTS3, AKR7A3, BCL2, CA7, CALR, CDC26, CDH1, CYTH3, DUSP11, DUSP22, EPB41, ERVFRD-1, ESR1, FERD3L, FGR, FOXA1, FTMT, GNB2, GNG5, HCLS1, IDO2, KIR3DL3, KLHL24, LIPF, MAGEA12, MDH2, NEUROG1, PDYN, PIAS3, RAPH1, SAMD3, SLC10A3, SOCS2, TBP, TMEM243, ZFTRAF1

Column: NIHMS377161-supplement-3.pdf-273-ALX4
Genes (39): ARHGEF9, ARL13B, BICDL1, CACNA1G, CKAP2, CYP2F1, DUS2, ETV1, FEV, FOLR2, FTSJ3, HCN1, IFNL3, KIF1C, KIFC2, KRAS, KRTCAP2, MAGEB2, MAPK1, MRPL58, PABIR1, PARM1, PDILT, PHLDB1, PSMA5, PTPRH, SAV1, SF1, SLC45A1, SNRPN, STEAP4, TBCC, TMEM41A, TRMT112, TRPC4AP, WBP1, WDR35, ZDHHC15, ZNF681

Column: NIHMS377161-supplement-3.pdf-274-MAPKAP1
Genes (35): AKR1A1, AKT3, AMFR, B4GALT7, BAALC, BCL2, BMP10, CDH8, GPR143, GTF2I, H4C2, IL18, LRR1, LY6G6C, MSH2, NSD1, OASL, OIP5, OR7C1, PEX7, PLAG1, PNLIPRP2, RGPD5, RNF125, RNF2, SGPP2, SLC2A8, SMN2, SRRM1, STAU1, TOX2, TSPAN33, TSSK4, WDR3, ZMAT3

Column: NIHMS377161-supplement-3.pdf-275-TEX2
Genes (38): ADISSP, AKR7L, ALDH9A1, APOC1, AZI2, BBC3, BOP1, CASD1, CDK5, GCAT, GLRX5, GP1BA, HHEX, ICAM5, JAM2, KBTBD4, KIAA2013, KMT5C, NSD3, NUP54, OR2V2, PCDHB15, PFDN6, PKDREJ, POLR2G, PPAT, PRLH, SFRP2, SUN5, TGFBRAP1, THOC7, TM9SF4, TMEM204, UBL4A, UGT1A3, ZNF318, ZNF439, ZRSR2

Column: NIHMS377161-supplement-3.pdf-276-DNAJC14
Genes (38): ACSL1, ATAD3C, BRAF, C1QC, C21orf58, CD27, CDH15, COG8, DPY19L3, EPB41L2, FBXO27, GAREM1, GTSF1L, HERC2, HSPB3, IDI2, IFT57, IMMP1L, IQSEC1, KCNJ5, KCTD18, LATS1, LTC4S, MLST8, MRPL53, MTNAP1, NKX3-2, PCIF1, PDP2, PLEKHB2, POLB, PTK2, RAB28, SIRT2, SLC18A3, TMEM59L, UQCC2, ZNF444

Column: NIHMS377161-supplement-3.pdf-277-ZNF593
Genes (38): ADCY6, ARHGEF25, ATR, AUH, BCCIP, CLDN5, DIRAS3, DPP4, EFNB3, EIF4ENIF1, FAU, GABARAPL1, GSX2, HMOX1, HPCAL4, KLK10, KRT19, KRT76, MLLT10, PAX7, PHF10, PRXL2B, PSMB10, PTF1A, RAB14, RHOU, SARDH, SERPINB12, SLC35G1, SLC45A3, SPN, TADA1, TGIF2, TOMM34, TRIM29, TRIM62, TXN2, XKR6

Column: NIHMS377161-supplement-3.pdf-278-ARPC1B
Genes (34): AARSD1, ARHGEF4, ARR3, B3GALT5, BDH2, CAPN7, CNFN, DLX5, EIF4B, FNDC7, G3BP2, HECA, KRT6A, LGALS12, MECP2, MOAP1, NUDT15, NXPH4, OXCT1, PDHB, PFKFB1, PLOD1, PRKCE, PSEN1, PTPN23, RAB29, RAG1, SDC1, SLC40A1, TLX1, TNF, TRPM5, TTC5, ZNF710

Column: NIHMS377161-supplement-3.pdf-279-ZNF565
Genes (36): APOBEC4, BCL9L, C1orf94, CPQ, DMRT2, DPH1, DUOX2, EBF1, ECM1, FKBP4, GNB1L, GPR152, GPR173, IFT22, JMJD4, LHFPL5, LMO3, LRTM1, MRPS24, NRN1, OCA2, PTN, RPA2, RPS6KB1, RTP1, RUSC1, SCGB1A1, SESN1, SH3GLB2, SIM1, TDRD7, TP53, TTLL11, UPK3A, VSX2, ZNF354C

Column: NIHMS377161-supplement-3.pdf-280-PTGDS
Genes (38): ACTR2, ANKRD37, AQP9, ASB4, ATP5F1E, BNIPL, CEMIP2, CNTN4, COL4A6, COMMD6, CTDNEP1, CYP39A1, DPYSL3, F2R, GAD1, GALNT6, GSTP1, HELLS, HPX, HSD17B3, KIZ, MC2R, MECOM, MYB, NEUROD6, NOB1, PIGC, PRRC2C, RANBP1, RPS6KA3, S1PR3, SDCBP, SDF2, SRRT, TMEM81, VSTM2L, XPO1, ZNF574

Column: NIHMS377161-supplement-3.pdf-281-TBC1D10C
Genes (38): ACTL7A, ADAMTSL3, AKAP10, C9orf72, CD9, EIF3D, ENOX1, FGD1, FKBP14, FMC1, GAN, GPR171, GPT, HKDC1, IRS1, KCNC2, KRTCAP3, LRIG3, MFN1, NDP, NEUROD2, PPCDC, PRKCQ, RND3, RPL17, RPL8, RPS16, SDAD1, SET, SFT2D1, SMOC2, STS, TLK1, TMPO, VASP, YKT6, ZBTB8A, ZNF35

Column: NIHMS377161-supplement-3.pdf-282-FLJ10786
Genes (37): AAR2, ABCA5, ADAM12, BCKDHB, CA5A, CDH1, CDKN2A, CMTR1, DCK, ELK1, EN2, ERCC8, FAM47B, GOPC, HILPDA, IPO4, MAMDC2, MCF2L, MICU1, MOSPD2, MRPL38, NOX4, PCDHGA12, POLR3K, PSMC1, RLIM, RPS10, RYR2, SCARB2, SCRN2, SESN3, SLC13A2, SPRY2, STXBP3, XKRX, ZDHHC1, ZHX3

Column: NIHMS377161-supplement-3.pdf-283-RNF185
Genes (38): AKR1B10, ANAPC1, ARMC3, ASB5, ATF7IP, B3GAT3, C9, CEP76, CHN1, CHRND, COL4A6, CUL1, DNAJB6, DNAJC15, EPHB4, GAB3, GLUD1, GNB3, HINFP, ING3, MAPK15, MYH8, MYOM2, NME6, PAF1, PLEKHA1, PRKCSH, RNF113B, RPL36AL, SERPINE2, SLC25A3, SLC40A1, THAP3, TNNI1, TTC39B, WDR17, WDR54, ZNF19

Column: NIHMS377161-supplement-3.pdf-284-AGMAT
Genes (37): ADORA1, AK1, AP4B1, APC2, ARMC3, ATP5MC1, ATP5PB, CCDC8, CENATAC, CSRNP3, FEN1, FERMT2, FZD3, GABRQ, IKZF2, IL2RA, IMPA1, KRTAP9-3, MEPCE, NABP2, NDUFB9, NLRX1, PARP16, PITPNA, PUS1, RIDA, RIPK4, RNF39, RPE65, SFPQ, SLAMF7, SLIT3, SOCS2, TIGD7, UBE2D2, UNC45A, ZNF574

Column: NIHMS377161-supplement-3.pdf-285-AKT1S1
Genes (37): ANGPT1, ANKRD13B, APLP1, ARL11, C6orf62, C9orf40, CAPNS1, CCER1, CEP162, CRCT1, CTDSP2, CTSO, DPPA2, DYNC1LI1, EFNB1, ERAP2, GCNT4, GLDC, GNLY, HKDC1, IL1RN, KCNB2, KIFC2, NAB1, NUP88, PRKAB1, RSPH1, SLC6A5, SLMAP, SSH1, STK32B, STRA6, TEF, TM4SF18, UBL3, UQCRC2, ZNF10

Column: NIHMS377161-supplement-3.pdf-286-C6orf66
Genes (38): ACIN1, ALX4, ARMCX5, ARPC5L, ASPHD2, ATG4D, C1QTNF6, CCM2L, CCND1, CST7, DRC9, ELF1, FKBP14, GATAD2A, GHSR, IMPDH2, KCNK1, KLF12, LEMD3, MLANA, MRPL35, PCDHB7, PHKA1, PIAS1, PNLIP, SHANK1, SLC39A4, SMR3A, SUPT3H, THAP2, THPO, TNFSF15, TTC8, TUBGCP6, UGT1A1, UQCR11, YWHAE, ZNF446

Column: NIHMS377161-supplement-3.pdf-287-DOK5
Genes (37): APOL3, ATF4, BPIFA1, BRK1, CALN1, CAV2, COL7A1, CYP21A2, CYP2A13, DFFA, DKC1, DSC3, EPHA8, FXYD5, ID1, INSL6, KIF1B, KLK10, KRT78, LDB1, LMO2, MAGOH, MBIP, PIF1, PTGIR, PTPRO, RBBP8, RERE, RETREG2, TBC1D9, TEX35, TFAP2E, TMEM164, TMEM98, TNFRSF21, ZBTB25, ZNF280C

Column: NIHMS377161-supplement-3.pdf-288-MGC26816
Genes (37): AATF, ABO, ARID1A, ARL6IP1, ATP6V1B2, C1orf56, CCL2, CD86, CLXN, CSH1, CTSC, DNAI2, EFNA2, ETS1, F8A1, FCN2, GLT1D1, HAUS4, HMG20A, ITGAX, LCN6, METTL9, NABP1, OR2A4, PCDHB16, PLCXD2, PPA1, PPP1CA, PRUNE2, PSMG1, SLC16A6, SLC16A7, SLC36A4, SMUG1, SNRNP25, UBIAD1, ZCCHC12

Column: NIHMS377161-supplement-3.pdf-289-GLUD2
Genes (36): AQP6, CLEC12A, ELAC1, FCRL2, GSTM4, IL33R, INTS7, KCNG4, KCNN3, KIAA0040, KLHL20, MAP1LC3A, MSX1, MUL1, NDUFB7, P2RY12, PAIP2, PANX2, PLA2G2F, PNMT, PPP2R5C, PRMT7, PTCRA, RAD23A, RHOH, RNF19A, SCNM1, SLC43A2, STAMBPL1, TAX1BP1, TBC1D10B, THRAP3, TNFRSF13C, UNKL, URM1, ZNF318

Column: NIHMS377161-supplement-3.pdf-290-FLJ10815
Genes (37): ADRA1D, ARSL, BRCA1, C6, CABYR, CD244, CD40LG, COX17, CTSK, DDR1, DMBT1, DTX1, EHHADH, ELP1, FASTKD4, FPGS, GRIN2D, HSD17B12, ICE2, IFNA1, ITPRIP, LOX, NEUROG1, NME6, PDE4DIP, PGA5, PHLDA2, PPP2R1A, PPP4C, PYCARD, SMC3, SNX7, SOCS1, TGFB2, TNFRSF10D, UBE2N, WFDC10A

Column: NIHMS377161-supplement-3.pdf-291-TNFSF10
Genes (37): ABCC8, AHCYL1, AZGP1, BBC3, C20orf96, CHRAC1, CLDN16, COPRS, CYP2R1, CYP7A1, DCUN1D5, DLX5, DYM, ERBB2, GATA4, GCLC, GRN, HCAR2, HEMK1, HTR1E, KRT15, LAX1, LDB3, MEPCE, MRAP, NACC2, NDST2, NPAS3, PHF12, PPP1R13B, SAR1A, SCARF1, SLC16A12, SULF2, TAX1BP3, TRA2B, WT1

Column: NIHMS377161-supplement-3.pdf-292-ASTN2
Genes (39): A2M, ABHD5, AKAP12, ANP32B, APBA2, CDH17, CHAT, CRTC1, DEPTOR, DHRS4, DLX5, DMXL1, DPYSL5, HUS1, KAT2B, KCNK15, KLF13, LPO, MAB21L1, METAP1D, MGMT, NQO2, PASK, RAB3GAP2, RFC1, RFX4, S100A11, SH3BGR, SLC71A2, SUV39H2, SYT4, TNFSF12, TNPO1, TP53BP1, VPS13C, WFDC9, WWC3, ZNF367, ZNF875

Column: NIHMS377161-supplement-3.pdf-293-DNMT3A
Genes (38): ARFGAP1, ARL8B, ATP6V0B, ATP6V1E1, BARD1, CAST, CCDC70, CITED2, CRYGD, FAM76A, FAM89B, GFRA1, HDAC9, INSL4, KDM4B, MMADHC, MYOM1, NAE1, NME8, PCSK7, PLAT, PLEKHO1, PLXNB1, PRR4, RAB2A, RPL11, RPTOR, SAMHD1, SEMA3B, SETDB1, SETX, SLC27A4, SPATC1, SPON2, TUBA1C, TUSC3, VASN, ZNF428

Column: NIHMS377161-supplement-3.pdf-294-KLHL7
Genes (38): ADGRG3, ATP8A2, BCL2L12, CASP10, CCNDBP1, CDK10, COL13A1, COX6C, DPYSL4, EDNRB, EFHD1, EPHA10, EPM2A, GPAM, GPR3, HOXA5, HOXD4, IQGAP3, KALRN, KCTD3, LYLDT1, MCM6, MED13L, NCDN, NCOA3, NDUFA5, PCDHGC4, PRKACA, PYCARD, RBCK1, REXO4, SCAMP1, SLC5A8, SOAT1, TNNI1, WDFY2, ZNF426, ZNF555

Column: NIHMS377161-supplement-3.pdf-295-ITGB4
Genes (39): ADAMTS9, ARMC7, ASB5, CCDC34, CCNE2, CDH11, CNTFR, CRYZL1, CYB5D2, CYTIP, DLG1, FAM234A, GCN1, GNB1, H3C11, IFI27, LYST, OXCT2, PAPOLG, PIGG, PTPRK, PXDN, RASSF3, REM1, RHOV, RPL14, SGO1, SLC25A1, SNX19, SYNPO, TARS1, TAS2R16, TBX2, TOP1MT, TP63, TTC12, UBE3A, ZNF410, ZNF584

Column: NIHMS377161-supplement-3.pdf-296-CD1E
Genes (37): AAMP, ADM, ALDH18A1, APMAP, ARID4A, CD163, CHPT1, COMMD4, CRYAA, CSRNP1, DLG4, EIF4EBP2, EIF4H, FAM50A, FRMD8, GABRE, GAST, GNAT2, GNPNAT1, HNRNPA0, IGSF3, LONRF2, LRP11, LRRTM3, MGST2, NKX2-1, PGBD4, PNISR, PPIL2, RAET1E, RXFP3, SETD4, SLN, TPGS2, TPM3, TRIM42, TTLL2

Column: NIHMS377161-supplement-3.pdf-297-CFI
Genes (39): ABT1, ADCY4, ADIRF, ARF5, CBX5, CCND1, CHCHD10, DERL1, FAM107B, FAM167B, FGL2, FUOM, GCC2, H1-10, HAS3, HSPG2, HYCC1, IQGAP3, KCTD12, KCTD7, MAP2K5, MCMDC2, NKX2-1, PPP1R36, PRKCQ, PRM1, RBM3, RING1, RPL23, SEL1L, SH2D1B, SOCS2, TDRD5, TMEM101, TOMM40, TTF1, XCL2, ZNF517, ZNF606

Column: NIHMS377161-supplement-3.pdf-298-ATPBD4
Genes (38): ADM, AMDHD2, ANKRD13A, ART5, ATXN2, CARM1, CIMAP1D, DBI, DNAJC12, DPP4, DYNLL2, E2F6, F12, FBXO5, GABRB1, GBA2, GOLIM4, H4C4, KCTD8, LEFTY1, LRRC34, MAN1B1, MMP2, NDUFB2, PAOX, RBP4, RCN1, RCSD1, RNF149, RPL9, SLC28A1, SYT3, TGM5, ULK2, USP15, USP9X, VBP1, VSTM1

Column: NIHMS377161-supplement-3.pdf-299-TAS2R3
Genes (38): AIRIM, ALOX15B, AMACR, ANK3, ATP6V1G1, ATXN2L, CA5A, CDCA4, EDDM3B, GSDMB, HLA-DPB1, HOXB9, LHCGR, MAP2K4, MAPK7, MBNL1, MYL1, NES, OR2B2, OSBPL11, PAICS, PCDHB12, PHF3, PLEKHG6, PRAC1, PRDM2, REPS1, RETREG2, SLC24A2, SLC6A20, TMEM121B, TUG1, UGT2A3, VAX2, XYLB, ZC3H13, ZMAT5, ZNF300

Column: NIHMS377161-supplement-3.pdf-300-IL19
Genes (39): ARPP21, ATP5MG, BCR, BPTF, CALB1, CCND2, CHCHD2, CHGA, CRELD1, DMRT3, DST, FAM171B, FCER2, GCH1, GPRC5B, HDGF, INPP5A, ITGB1BP2, LAPTM4B, LIN7B, LRRC46, LTAP1, MICAL2, NEK4, NSMCE1, PAK5, PPL, PRSS27, SLC7A5, SMARCA4, SNX29, SYTL4, TINAG, TMEM17, TRADD, UGT1A6, VGLL1, XIRP1, ZNF532

Column: NIHMS377161-supplement-3.pdf-301-TAS2R49
Genes (34): ACOX1, ADO, ARHGAP6, BRIP1, BTBD1, C2orf15, CCDC68, CCR1, CDK5RAP1, CLSTN3, COMMD1, ERAS, GCC2, GJA3, GOLIM4, KNG1, LASP1, LGI2, MAGEE1, MAGEF1, MGMT, MRPL28, NIPBL, PDE6B, PIERCE1, RAB37, RBM5, SLC22A6, TCF12, TFAP2A, TMEM60, TRAPPC12, WNK1, ZNF583

Column: NIHMS377161-supplement-3.pdf-302-SYT17
Genes (37): ATF2, ATG2B, BCL2, CCL5, CDK12, CHRDL1, COX5A, CRCP, CSK, DUSP19, FDPS, FLOT1, ITPKA, KAT6A, KLRK1, LIM2, MMP26, MUL1, NASP, NRSN1, PIK3C2B, PPIL3, PRC1, PRKACG, RAD17, RBP1, RHOD, SCAF8, SCO1, SGCB, SLC12A6, SPATA22, SRPK3, TFF2, TNIP1, TRIM22, ZBTB32

Column: NIHMS377161-supplement-3.pdf-303-TBC1D14
Genes (35): AADAT, CAD, CHST6, CKLF, DCST1, EIF3F, EMCN, FBXO32, G6PD, HAPSTR1, HTRA4, LARGE1, MDM2, MOGAT2, NDN, NHLH1, OR10H2, OSBPL5, PPIA, PPP1R16A, PRDM12, PRPF39, PSMA3, RBMX, SFRP4, SH2D2A, SIGLEC12, SKAP1, SLC67A1, SSBP3, STARD13, TAF1C, THY1, WWTR1, ZNF580

Column: NIHMS377161-supplement-3.pdf-304-TGFBR2
Genes (37): ANKRD46, ANKS1A, BEX2, CCNA1, CETP, CLPP, DLX4, EPB41L4B, F8A1, GP2, KLHL26, LHB, MBP, MSMO1, N4BP2L2, NFS1, OAF, PARP3, PDE6H, PIGH, PLXDC2, PSAT1, PSPH, REV1, RIPPLY3, RPL27, RPS3, SNX11, TGIF2, THBS3, TOMM20, TRPS1, TSPAN13, UBE3A, VCF1, WFDC6, ZKSCAN4

Column: NIHMS377161-supplement-3.pdf-305-NUCB2
Genes (37): AMMECR1, ANGPTL6, AR, ATP10A, BOD1, CCDC106, CDK5RAP2, CNOT12, CRCT1, CUL1, EHD2, GCAT, GPR31, HSPB2, KCNA10, KCNQ1, LEAP2, MEPCE, MSRB2, NEIL1, NXF3, OLFM4, PABPC4, PHC1, PPT2, RASD1, RFC4, RPL21, RPL4, RSRP1, SMARCAL1, SMARCD2, ST6GALNAC3, UTS2R, ZNF12, ZNF160, ZSCAN21

Column: NIHMS377161-supplement-3.pdf-306-DAG1
Genes (38): ACTR3, AOX1, ARHGAP27, ASRGL1, BARHL1, DKK1, DNASE1L2, EFCAB11, EML3, ESYT3, FAM20B, FUT4, FXYD4, FZD7, GPLD1, H2BC17, IFRD1, KRT4, LCA5L, LGI4, MREG, NAT2, NPY, NR1H3, PAK5, PCDHAC1, PIK3C2A, PLD5, PRG4, PRPSAP1, PSMC3IP, SAR1A, SENP1, TFAP4, TSPAN15, TTF2, UEVLD, ZNF70

Column: NIHMS377161-supplement-3.pdf-307-SMAD6
Genes (37): ACSM6, AQP2, BLOC1S1, CCDC7, CFHR1, CLDN2, CMTR1, COX6B1, EIF3H, FAAH, FAM50A, FBXO8, HOXA1, HSF2, IFI35, ILRUN, INKA1, ITPR3, KLK14, KPNA3, LGMN, MAK16, NTAQ1, PIGH, PIK3R1, PLP2, POGZ, PPM1J, PTPN13, RIOK2, RPH3A, SCAF11, SH3BGRL, TEKT1, TRAPPC6B, TSPAN12, ZFP41

Column: NIHMS377161-supplement-3.pdf-308-MAP4
Genes (35): AGAP4, ARMCX3, ASB11, B3GALNT1, BCLAF1, BMP10, CENPI, DDX3X, DNALI1, ENO1, GALR1, HGS, HPD, KIF22, KLHL41, KTI12, LGALSL, MAP6D1, MORN4, PDC, PEX19, POLR2E, PSTPIP1, RECK, RMC1, RPUSD1, SAMM50, SGMS1, SYT12, TBC1D21, TLR3, TMC7, WNK3, ZNF655, ZSCAN16

Column: NIHMS377161-supplement-3.pdf-309-PDGFRB
Genes (36): ARL14EP, BTBD7, CLEC4E, CLK4, DPH7, DRD2, EFNB1, ELF5, FMR1NB, HR, IFNGR1, IRF4, KLHL8, LAPTM5, LYPD5, MAGEA2, MRPL16, NAP1L5, NUTM1, NXN, PCTP, PDIA3, PHYHD1, PLAGL1, PSMB9, PTGER3, RAB20, SFT2D2, SULT1A2, SYTL5, TCEA1, TUFT1, YWHAG, ZNF232, ZNF277, ZNF572

Column: NIHMS377161-supplement-3.pdf-310-SLC38A6
Genes (37): ABCC5, ARMC2, ARPC5L, C1orf50, EAF2, EIF6, ENTPD5, FBXO22, GPR6, GPRC5D, HHLA1, HNF1B, HTR1F, IGSF10, KRT6B, LEP, LIMA1, LRRFIP2, MST1, MYCBP, NPTX2, NUTF2, PRELID3A, PUS3, SERPING1, SNW1, SPMIP4, SRP72, TAS2R20, TFR2, TIGD3, TRIM2, VCPIP1, WT1, ZNF329, ZSCAN29, ZUP1

Column: NIHMS377161-supplement-3.pdf-311-C8orf70
Genes (37): AP1S3, BCL3, BRCA2, CD160, CDKN2A, CIMIP1, CLEC2D, CSAD, FGA, KCNIP1, LHPP, MDC1, MTCH2, NDUFA10, NEK2, PGF, PIGV, PPAN, PPP1R14A, PTPN18, RAB3GAP1, RARG, RIPOR2, SIX1, SLC23A2, SLC29A4, SLC61A1, SLITRK4, SPAG7, SPOCK1, TAAR6, TMX1, ULBP2, USP15, VSX2, ZNF445, ZNF573

Column: NIHMS377161-supplement-3.pdf-312-AURKB
Genes (38): ABCA4, C16orf46, CDH9, CDKL1, CDO1, CNN1, DHX32, DYM, E2F6, EDNRB, EOMES, HEXIM1, KLF5, LSM10, LZTFL1, MC5R, MOAP1, NKAIN1, NNAT, NPR2, NRP1, ODF2, PADI3, PCDH12, PGC, PRSS1, RPS12, SIM1, STAP1, STARD4, TECR, THAP11, TJP3, TPBG, TRPC5, VIM, ZNF107, ZNF556

Column: NIHMS377161-supplement-3.pdf-313-COL11A1
Genes (38): ADIPOR1, ALG12, CCDC85B, CDK17, CHPT1, CSHL1, DIS3, EXOC1, FMC1, FZD8, GIMAP1, GRB10, HOXB3, IFT27, LATS2, LIMD1, MASP2, NKG7, NUDT15, OCA2, ORM1, PBDC1, PDF, PNCK, PNMT, POLR1H, PTGS1, QNG1, RRAGB, SAA2, SCAF8, SEMA6A, SLC51A, SPRR2D, UCK1, UNC5A, USP7, WDR49

Column: NIHMS377161-supplement-3.pdf-314-RPL26L1
Genes (38): ABCC12, ADGRL1, ASGR2, ATP5PB, ATP6V1G3, CCL26, CRB2, CRLF1, ELF3, FOXJ2, GAB3, GDF7, GPR32, GRSF1, HMG20B, KCNQ1, KNDC1, LIN9, LYSMD4, NCOA7, NCR1, OSBPL5, PDCD6IP, RBP4, SEMA6B, SLPI, SMG6, SRF, TBC1D14, TMEM98, TNIP2, TRAF4, TRAM2, TSPAN8, TSPOAP1, USP6, VWA7, ZNF385A

Column: NIHMS377161-supplement-3.pdf-315-CD72
Genes (38): ACER1, ANP32D, ARHGEF15, ATP13A2, CHDH, CNFN, CTSZ, DIRAS3, DSN1, FAM78A, FLII, GDPD4, INSRR, KISS1R, LBR, LPAR2, MAN2A2, MEIS1, MGMT, MIB1, MXI1, NDUFB5, NEIL1, PCDHB4, PDCD6IP, PDGFRA, PDZK1, PHYHD1, PURB, RER1, RFPL3, SLC27A2, ST6GALNAC1, TLR6, TMEM74, TSEN2, VPS26B, ZNF552

Column: NIHMS377161-supplement-3.pdf-316-SS18
Genes (34): ADAMDEC1, ANPEP, C1S, CCNA1, CDC16, CNTNAP3, DAB2IP, ERCC5, EYA1, FIBCD1, GHDC, GIMAP5, ID2, MCM6, MEOX2, MFAP4, MMP13, MRGPRX2, MXRA5, MYO18A, NDRG4, NRG4, PLIN2, PPP1CA, PRDM10, PRRT1, RNF144A, RPS8, SDF2, SESN3, SNORC, SSB, TLE5, XRCC3

Column: NIHMS377161-supplement-3.pdf-317-RFK
Genes (36): ALB, ALKBH7, APOC2, C1GALT1, C6orf136, CIRBP, CLTC, CRIP3, CRYAB, EHF, ENTPD7, ESPN, GPR35, IRS4, KHNYN, LENG9, MANSC1, MCM9, N4BP2, NCAN, P2RY10, PAQR5, PDE4D, PLEKHA5, POU5F1, PPAT, RBP1, RNF26, RNF38, RUNDC3A, SOX15, TPPP3, VWA2, WDR83, ZNF141, ZNF566
